Paper: PMC7750432
Gene lists read by software from the paper's tables and supplementary files (Rummagene). Names were converted to human gene symbols, whatever the organism studied; row order is not kept.

Column: Table_8.XLSX-Table_S3-genename
Caption: CpG sites had significant correlation with many genes of the two pathways (Figure 7B, **Supplementary Table 8**)  Genes significantly related to 6 CpG sites on DNA replication and cell cycle pathways  Click here for additional data file
Genes (136): SKP2, E2F4, CDC25B, MVK, HDAC2, TGFB1, CDKN1B, POLE3, ANAPC5, RFC2, ANAPC4, POLD3, RFC3, CCNA1, RPA2, MAD2L1, CCNB1, DNA2, RNASEH2A, HMGCS1, CCND2, HMGCR, CHEK2, POLD2, PRKDC, CDC25C, CDC20, GADD45G, YWHAZ, RFC5, IDI2, RB1, FZR1, E2F5, POLE4, CDC6, YWHAQ, DBF4, ANAPC13, TFDP2, CDC45, TGFB2, RFC1, MCM2, SMAD4, TTK, TGFB3, CDK4, E2F1, MCM5, ANAPC10, SKP1, CDK1, CUL1, CDKN2B, YWHAB, CCND1, SMC1B, SMAD2, CDC14B, TFDP1, RBL1, FEN1, POLA2, CDC25A, PLK1, CCNH, CDK7, BUB3, RNASEH1, YWHAG, CDKN2D, PDSS1, CDKN1A, CDC7, CCNB2, GGPS1, PRIM2, YWHAE, CCNE2, SFN, CCNE1, MYC, CDC14A, POLD1, MAD2L2, POLE2, RPA1, HMGCS2, STAG2, PMVK, ABL1, LIG1, RFC4, YWHAH, RBX1, RPA3, GSK3B, CHEK1, MCM4, PKMYT1, CDKN1C, RBL2, CCNA2, CDK6, PTTG1, CDC16, RNASEH2B, POLE, FDPS, PRIM1, DHDDS, BUB1, ATM, MCM6, CDKN2A, RPA4, CDC23, IDI1, E2F3, PCNA, ESPL1, GADD45A, CCND3, MCM7, MDM2, E2F2, SSBP1, CDKN2C, HDAC1, MCM3, CDK2, SMAD3, RAD21, CDC26, POLD4

Column: fcell-08-529386.nxml--Gene
Caption: the most representative of the 7 DMSs (cg20383521, cg09804858, cg06741896, cg01668352, cg10708955, cg06998282, cg04658021) (**Table 2**)  The 7 DMSs for BRCA diagnosisTUFT1TRERF1CCND1SRGAP1PER1ENPP2
Genes (6): TUFT1, CCND1, TRERF1, ENPP2, SRGAP1, PER1

Column: Table_6.XLSX-Sheet1-methname
Caption: the DMSs that can drive gene expression (| r |> 0.3, p < 0.05) (**Supplementary Table 6**)  The DMSs were significantly correlated with corresponding gene expression  Click here for additional data file
Genes (1910): RNF145, HAND2, MAP4K4, H1-1, ODC1, RUSC1, LRFN5, TRPS1, THPO, SYTL2, CCNJL, KCNE1, GLP1R, PARN, IL17RD, DNAH5, GALNT13, PAMR1, ZNF362, SLC26A9, TMEM200C, TBC1D1, CLMB, JAM3, PAX2, TFF3, AIM2, SINHCAF, NOD1, PAX3, ACOT7, LATS2, CHP2, BAIAP2, ZFPM2, FAM135B, KANK2, PLCG1, FAM180B, BCL9, RIPK4, ANGPTL2, PTGDR, NSG1, ANKRD11, ADGRD1, REEP1, RAB11FIP1, ACSL6, GATA2, STK10, NQO1, IGF1R, KCNJ8, CHSY1, CLDN11, MPPED2, HSPG2, SLC25A27, TM4SF18, CACHD1, BUB1B, CTNNAL1, TMEM132C, KSR1, ZNF660, ESPN, NRP2, TIAM2, SCCPDH, GSTP1, BHMT2, BACE2, ATP6AP1, TAMALIN, ECHDC1, CYP24A1, TNFRSF1B, PLCL2, SIM2, PLGRKT, CHN2, FLT3, ACADL, ACVR1, ABCD3, HFM1, CDH13, MRPS28, NES, HACD3, SOBP, DOCK2, RECQL5, MCTP2, TBCD, STX2, MFGE8, COX6C, GNAL, SMOC1, MXRA7, PENK, CYB561D2, AKR1B1, TPRG1, SLC44A4, TCF7L1, CSK, RASGEF1C, FLG, CTTNBP2, CSRP2, FSCN1, SMPD3, LRRC8C, MLPH, ESRP1, RNASET2, CDH17, OR10A3, SYNPO, HOXA1, PCED1B, DLK1, RAB6B, ACTA2, MBNL2, DBF4, LRRC8D, HIF3A, PDE1B, MYT1, GFOD1, ULBP1, GNAI2, SPAG6, LMO3, ZNF502, APCDD1L, DOC2A, CFAP46, SUPT6H, SLC2A3, PRKCA, TANK, PICALM, COLEC11, DNAAF11, KPTN, EPAS1, SYT3, ST6GALNAC6, ZNRF2, VEZF1, MREG, SP6, EPN3, ADAM23, APOL6, ATP1A4, ZNF106, MPZ, DKK1, FCER1A, SRD5A3, NRXN2, POU2AF1, NPR3, YPEL3, PLD5, PARVA, PLAT, PRTFDC1, FABP3, BTN3A3, HOXA4, MTMR10, TRIM2, TINAGL1, MOB3C, LMAN1L, DDR2, NHSL1, LHX4, PLPP1, SOD3, TSHZ2, LRRC73, TLX1, IRAG1, KLHL29, IQCK, ADGRA2, GDF5, ZIC1, DLG5, MAP7, IGFBP6, PMS2, SPSB1, TOX, SVIL, TNFRSF10D, ARL4A, CD40, POU3F3, EXTL3, SYCP2, L3MBTL4, ALDOC, ADSS2, MAZ, LYSMD4, CHODL, MACF1, PDGFRA, CCDC57, ACVRL1, TSPEAR, FGF1, LGALS3BP, LMO2, SYNGR2, CNRIP1, NKX2-2, C1S, HOXD10, SLC16A1, NR3C1, PTN, NRXN1, SHROOM4, PRLR, TPM1, POU4F1, ZIC4, ZNF208, IRAK3, DSE, TFF1, DAB2, GTF3C1, SLC29A4, RBKS, CDC25B, PBX1, IL18RAP, RGMB, ACTN1, TMEM145, PGLYRP4, SLCO1A2, IKZF1, STEAP3, TNFRSF10A, CSGALNACT1, SLC8A3, XKR6, RGL2, OVOL1, SOX8, FLNB, DLGAP2, TPBG, IL7, CD200, SLC2A9, DUSP1, CYP1B1, DLG2, NRG1, CCDC181, LEP, CERS2, HBQ1, DRD2, MYH9, HLCS, ABTB2, TAFA5, NLGN1, NLRP2, PLEKHO1, LIMA1, PLAG1, CYP11A1, TACC1, TGFB2, DYNLT5, PLEKHF2, MAML2, KLF10, KCNJ1, CD81, GALNT17, COL9A1, ZNF667, SLC2A5, ZNF282, ERICH5, PON3, LIPE, MYLK4, PER1, ARL3, FES, CELSR3, CFAP61, VAT1L, OAF, EMP1, RABGGTB, PHC2, ACVR2A, RIOX2, S100A16, GRHL3, GBE1, CDC14C, BTBD9, MUSTN1, SV2A, PDGFRB, GYPC, TSLP, CHL1, TAP2, TMEM201, TMEM131L, MCRIP2, SNX29, TTC13, LMO4, STAC, AOC3, CAVIN1, CTDSP2, RARRES2, SOX15, TUB, HEPHL1, SNAP25, GABRG3, FABP7, SGCE, SMYD3, FYN, DDX25, GPRC5B, MAP2, RGS3, MAPK4, MACROH2A1, PRKAR1A, RGS20, VWA2, TRPM1, USP6NL, STAU2, DNM3, CUBN, RGMA, LGALS3, CCR4, MSLN, GRAMD2B, CR1, SECTM1, PYCARD, EBF3, RAD51B, AJAP1, CD59, CLDN4, RBFOX1, MTMR8, ZFHX4, LRIG1, ZNF578, ZNF454, PYY, FBXL22, KCNIP1, SERTM1, AKNA, GRIA1, ADGRL4, CDIP1, ZIK1, DNAH9, SPMIP4, CNDP2, SPTA1, LRRC3B, TACR1, BICD2, SHROOM3, PTP4A2, ITPK1, KCNT1, COL27A1, B2M, EML6, RTN4, HOXC13, SYNDIG1L, PALLD, TFPI, THNSL1, KIRREL2, SCN2B, FUT2, TSKU, PALM2AKAP2, EPHB6, EFR3B, KIF21B, TMEM87A, ASIC2, KCTD6, HOXD13, VSIG10L, KLHL33, SH3PXD2B, SEZ6L2, CPNE2, LCTL, APOBEC3C, ADAMTS10, HOXA5, STK33, EPCAM, CATSPERT, GPC5, RASGRP3, FAM171A1, ROBO3, GRIN2B, DPP6, RYR3, SPATS2, TRAF7, SPINT2, PRSS27, SNED1, DMBT1, NHERF1, MME, ANKRD34B, ITGA5, CACNA2D1, CSF1R, MYH1, MYH10, SLC10A6, HOXA7, LIX1L, TECR, STAT5A, BCL2, PLEKHF1, CYRIA, ACTMAP, PREP, SPEG, ADARB2, DNAAF5, RNF144A, S1PR1, LUZP1, PITX1, PXDC1, JAK3, PREX1, EMC3, GREM2, KLHDC8A, SCRG1, TLE3, ANKRD53, TTYH2, ADGRA1, GRIN2A, GATA3, CNN1, DKC1, ABHD3, SRGAP1, WSCD2, CDS1, AGPAT4, CYYR1, RAPGEF2, ARHGAP23, DNAJA4, GPNMB, PRC1, GPR63, FMNL2, AJM1, DCAF12L1, NEBL, SLC22A3, BMPER, ZNF630, JAKMIP3, TMEM213, FAM234B, CRACDL, PXN, RHOD, NACAD, KRT17, NDN, PAX9, GRAMD2A, S100A5, SLC9A9, TBX18, LHX2, GPR161, SFT2D2, PLXDC2, PARP15, TNS2, PKNOX2, FERMT1, TMT1A, MARCKS, RAP1GAP, LHCGR, SLFN12L, DYNC1I1, DISC1, SIRPA, IL20RA, PNMA8B, KCNJ2, BRSK2, PARP1, SRGN, HDAC4, FRMD4A, SLC7A4, BCL2L14, KIF19, SFRP1, UNC5D, SEC14L1, DUSP5, TTC39A, FOXK1, CBLC, BNIPL, MYOZ1, CD200R1, CNTN6, UBASH3B, RBFOX2, AP3B2, EVC2, GNE, NECTIN3, OCA2, RERE, RFTN2, RIN2, DENND3, HPD, CPNE8, TAL1, FBXO40, SLC29A1, NAT1, DEUP1, BMP2, FAM135A, RRAGD, ZNF831, SCARF2, EFNA5, COL4A2, MYLK, MPPED1, COBL, PROX1, TCERG1L, FAM124A, GABRA5, NEDD9, TMC5, TAFA4, VSX1, MEOX1, ROR1, FKBP1A, SIAH2, PDE9A, F11R, MINDY1, TRIM17, ZCCHC24, TLX3, WSCD1, HOXB4, TOX2, ETV5, DNAH14, A2M, BAHCC1, CYP26B1, IGF1, PCDH8, SULT1C4, NR2E1, DAP3, MAPK15, GABRQ, CPT1A, TUT4, KLF6, CHST4, ADAMTS3, ERBB3, ARSG, EEPD1, BSCL2, FBXO31, SLC38A1, FOXP1, B3GAT1, TEX264, ZNF280B, DKK3, RBM46, GIPC2, ZNF438, MXRA8, WFIKKN2, PWWP3B, EXT1, JAKMIP1, CAPSL, GAS2L2, ZC3H12D, SORBS2, RNASE1, AKT3, ENPP6, RAPGEF1, KATNIP, CHST2, ZKSCAN7, DCHS1, CORO1C, CYGB, CASKIN2, GULP1, EOGT, SDK1, SACK1H, RUNX1T1, SMOC2, ABI3, ANKRD6, WNT11, PON2, LIPG, KCNE3, PAX7, PRF1, VAV2, SHANK2, CHD9, NFE2L1, SOX17, BPIFB1, ZNF492, LRP5, C1R, NFIX, PI15, ZNF662, RYR2, LIMS2, GALR1, STC2, IDUA, FAM241B, LGI4, WDR81, LGALS2, PLA2G4A, PEG3, COL11A2, RASSF5, TFAP2C, ANXA9, PRKCB, ELL3, PHOX2A, TAS1R1, GMDS, LEPR, TMC4, CDH4, GPX3, RBPMS, NDST3, KCNS1, PCDHA12, KCNH8, CLIP4, EPHA10, LHX6, MTCL3, TRIP6, SLC26A1, MEIS2, CNNM1, NR2F2, CEP68, LRRN3, NAV2, GSTM5, APCDD1, TIGD3, IGSF11, ZBTB18, IQSEC1, CREB5, FNDC3B, PPEF1, ZNF471, HNRNPF, SH3RF3, POU2AF2, ATP8B4, TBC1D2B, PSEN1, DZIP1L, LSAMP, GFAP, SLC7A14, ITM2C, SEMA4A, SLC39A14, DPYSL2, LRBA, GABRA4, SHC4, TC2N, TFAP2A, MYO1E, BATF, IFNGR2, HYAL1, GABRD, HADHA, GSTM1, NSG2, DUOX2, PDLIM3, FAXDC2, LRAT, FAM89A, IRX5, CACNA1D, PDLIM4, SCYL3, FEZ1, SCHIP1, LPAR2, GDPD5, AMPH, CMBL, FAT4, ARL9, POLR1H, SEZ6L, CBLN1, YPEL4, AOC2, PAM, SHTN1, RIIAD1, SRF, C1QL2, NOS1, MAT1A, MBNL1, SPTB, HEPACAM2, ZNF132, C3orf52, DPYD, PTK6, MASP1, CORO2B, KLHDC9, ONECUT2, ARID5B, EDN3, ACTR8, SFXN5, ST3GAL1, POU2AF3, MED13L, TNFSF13B, PGAP4, MAML3, IQCE, AMOTL1, ATIC, AHRR, ZNF703, TMPRSS6, TTC36, SIPA1L3, ST8SIA6, IFFO1, WWTR1, TMEM74, INA, SELENOP, ANKH, DNER, KCNS3, RIPPLY2, ADAMTS17, LFNG, HLA-F, SPDEF, CFAP45, CUEDC1, ITIH2, SOX11, KRT32, EPHX1, SLC25A25, TGM1, TENT5A, TRAF5, RNF149, PRAME, SLC2A4, POPDC2, STX18, SAMD12, TNNT3, TRAF3IP3, DSTN, HS3ST4, SLC39A11, GLDN, KIF26A, GAL3ST3, LRATD1, CLEC14A, DSP, ZC3H3, SLC1A4, ADGRF1, IHO1, PDE4B, TMEM255A, CEP112, ALDH1L2, RETREG2, HHIPL2, PPP1R14A, HHAT, ATF3, HOXA3, EPHB3, HOXA10, CCDC50, TMOD1, GPR160, PLAC1, AP3B1, WDR86, TENM2, RDH5, UBD, PPARGC1B, JPH2, CYB5R1, MAGEA1, CRAMP1, SDC3, SLC23A2, MYH11, PCDHB4, TESMIN, DMRT3, PTGS2, LITAF, BAIAP2L2, UCP2, HEPACAM, ZNF572, TGFBR2, LAMA1, CFI, TMEFF1, IRF4, SLC6A2, DMD, NCALD, ANKLE1, ATP4A, AKAP13, DPP10, LDB2, BTF3, STAT4, FOXC2, IQCH, CD82, ATP6V0A4, SLC60A1, VWF, DEPP1, FOLR1, RIMBP2, DAB2IP, AKAP12, HOMER1, LBH, PROKR1, TSSK6, KCNA4, NET1, ADGRL3, PRICKLE1, FAM20C, PDZD2, CHRNA6, TMEM135, RARB, WASF2, TMEM132B, ATP7B, TUFT1, SLC25A33, PGLYRP2, MFAP4, PPP1R14C, TFAP4, DENND2D, HMGA1, UNC80, MAP1LC3B, FAM110D, MCF2L2, CCDC82, NKAIN1, SERPINB3, OLFM2, IGFALS, AHDC1, TULP2, SPHKAP, MPZL1, HAO1, KLHL31, PLEKHN1, TSPAN18, PACSIN1, IL23A, ANO2, ACKR1, FCRL2, N4BP2L1, PPP2R2C, RAB11FIP4, LAMB1, CSTA, EGR1, ITGB5, LRP4, ADCY8, CMTM7, FMN2, PRDX1, LTBP1, PRDM8, ERG, ASTN2, CAMK1D, PROM1, INPP4B, CAV2, CD1B, GSTA4, KRT19, RBMS1, GPBAR1, IFI16, ZNF334, APOF, STAB1, ZDBF2, KCNJ16, PRKN, CNTNAP3, SLC40A1, GCK, FOXP4, KCNC2, GPR39, ARRDC1, FAM78B, SSBP3, ABLIM1, MAPT, SNCA, KIF26B, LCP1, SPARC, FBXO5, GRHL2, SMCO4, KLHL21, FIGNL2, RASGRF1, PLXNA1, SNX32, CBX4, GBF1, ZNF521, SYNE1, NTF3, CHRNA4, STOX2, ATP11A, RPL39L, MEIS3, NDST1, B4GALNT3, MOG, FRMPD4, NLK, LINGO2, SHF, NADK2, CBFA2T3, SYPL2, TIMP2, ADD2, TDRD6, AQP1, AR, IPO5, CREB3L2, HERC5, CMTM5, LYN, ADCYAP1R1, MAP1B, IGF2BP3, FOXN3, TEAD1, PPP1R16B, PRPH2, EPHB1, GABRE, CPEB4, GSPT1, NOTCH1, TMEM179, CYP7B1, HK1, TNNT2, PODXL, CDH22, CSRP1, ZNF652, SSPN, FGFR1, MEF2C, CLCN1, PPP1R36, HOXD8, ESRRG, FOXC1, EGFR, LPO, LGALS8, PDE1C, ROBO1, UBA7, PRAC2, GLUL, CRYAB, NLRP3, CIDEA, TGFBR3, TIGD6, SERPINB12, PDCD1LG2, F7, HLA-DOB, PLB1, CHST8, SLC35B4, ERBB2, CAMTA1, APLP1, TRAF3IP2, FOXD4, RELN, METRN, APBA2, PRKD1, RND3, CTPS1, TRAPPC9, PDE2A, RGR, BEND4, TPM3, JDP2, TMEM108, NUP210, NDUFAF6, ABHD2, PDE10A, UGP2, ZNF215, CADM3, ZFP42, HOXA9, VANGL2, PIK3R1, RRM2, ZBTB42, ID4, GALNT9, FBXL7, STAC2, STAP2, FCRL6, SERPINF1, PCSK1, PHLDB1, CPQ, SEPHS2, HVCN1, MGAT5B, GNG11, HRNR, EPDR1, PLTP, KRT8, ACTG2, S100A4, EFEMP1, COX7A1, CDO1, KLF13, MAGEA12, ZNF423, NDRG2, ZNF677, SYNGR3, GLB1L3, ADGRF4, ARNT2, ARID2, OGDHL, KCNE4, CCDC102B, APBB1IP, GALNT6, SGK1, ITPRIP, RCAN1, EN2, DES, CLDN12, GSN, TP53TG3B, CLDN16, ARK2C, FGF2, CRMP1, LRMDA, PPP3CA, SLC22A10, APOB, ITM2B, DOK5, CDK2AP1, EHBP1, MUC1, ARHGEF25, CCDC88A, FILIP1, KCNMB1, ICAM2, MGARP, RAB8A, ADM2, BUB3, FBXO6, SPAG16, DENND2B, ZSCAN23, USP44, NKAIN2, PROKR2, FZD7, KCNAB1, ALS2CL, CACNA1C, HMGB3, CSMD1, PIEZO2, CAPN9, TDRD10, NLGN4X, CCNJ, ALCAM, RNF212, FASN, ABCA4, RGL3, TMEM140, SYDE1, COL9A3, SRL, KIF24, CCND1, CTC1, TCF15, DCC, VPS37B, TTC23, PTPN6, KIRREL3, PRG2, SPTBN4, CLEC4G, CTSS, ARHGEF17, CELSR1, TRIM61, CXCL6, PACRG, GPD1L, SYNPO2, MPP7, KCNT2, ZFR2, CPLX1, AFF3, HTATIP2, SLC41A3, SLC2A1, PKIA, BMP6, TMPRSS5, FABP5, GLT1D1, ABAT, PRR22, NCK2, MAPK13, PITPNM3, VIT, NXPH1, SMIM15, CFAP251, CLDN10, EPHA2, IRX3, DST, SRCIN1, EPHX3, BOC, BNC1, GRIK3, MID1, IL32, KLHDC8B, RPS6KL1, EMILIN2, FOXG1, STK32A, TEKT5, P3H2, TBX19, TBC1D4, FAM107A, MMRN2, WARS1, CHI3L1, FIBCD1, ANKRD45, BCKDK, ITGB1, TNS1, LEFTY2, GABRB3, HDAC9, ADRA1A, SDK2, PEBP4, TAFA3, ZEB2, ANGPT1, ARHGEF16, TRERF1, SLC27A4, ABHD17C, ARHGAP21, PHYHIPL, SHISA3, KIF12, LAMA4, LEF1, RPH3AL, NSMCE2, ADORA2B, BPIFB2, GSTA1, SERPING1, PTPN14, GRM7, TRIM15, RXFP4, ZSCAN12, XKR4, CDH5, AGR2, C10orf90, ARHGAP28, DUSP7, CDK6, PCSK5, EIF2AK1, MAL2, BIK, SPTBN1, AVEN, CHN1, TPD52, IFFO2, AGR3, UBA1, TNXB, POPDC1, KCNK3, TTYH1, KLF14, SIRPB1, SYMPK, SLC41A1, INSYN2B, LRP1, UBE2QL1, SNTB2, CCDC152, CERS6, HAPLN3, SLC20A1, TP73, KCNQ2, PRDM16, ST3GAL2, ZNF300, ESR1, DUSP16, CHRNB2, MMEL1, TMEM273, SCN3A, CLXN, GAS7, CDH23, VPS37C, MS4A15, C5AR2, VXN, MYOM1, LRRC4B, SPRY1, TBX15, RSPH9, CDKL2, IL11RA, SLC1A3, GRAMD1B, CEP15, SH3TC2, ARFGEF1, CTXN2, ARFIP2, BBC3, SIM1, ATP2B2, AOPEP, SNTG2, MTURN, DHCR24, ALDH3A1, TSKS, ADPRH, S100P, IRX1, HPSE2, LEMD1, DPP4, ARHGAP10, THSD4, ALDH1A2, CDKN1C, CD34, LHX1, LRRC25, FAM78A, TRIM27, EPS8L1, EFS, UNC5A, RARRES1, ARPC1B, SLC19A2, PTGIS, HS3ST1, ALK, KCTD8, ESRP2, CPA1, ARHGAP24, RGS7, ATP1B1, KIAA0040, ATP2B4, PRR15L, DUSP6, FAM174B, AFAP1, LPIN1, SLC35F3, TPO, SYN2, CHRM3, RYR1, COG2, VIM, NRN1, MEST, ETS1, KCNA6, FXYD1, HSPB7, ADCY9, COL23A1, CHD1, NRG2, GRM6, CLU, NFIB, CYFIP2, KMO, CNNM4, ERN2, MICAL2, TRIM14, CLDN7, PLEKHO2, ARID5A, CUX2, ZNF154, SLC27A6, NDUFV2, CALN1, MAP2K6, FBN3, CD74, KSR2, TANC2, SMIM3, NGFR, CNR1, BCL11A, PTX3, PHGDH, RANBP3L, PLA2G5, HMGB2, CLIP3, MGLL, RTN4RL1, DCHS2, CHRNA7, AKR7A3, PCSK6, TRAK1, SYK, HSPA2, RGS2, BHLHE40, FLI1, ROPN1, ANKRD35, TEX26, ITSN1, INMT, EVA1C, CFL2, NODAL, GIMAP1, SLC30A10, PCDHB3, IL1RAP, TMEM26, PELI2, PARD6B, PPP1R18, TF, H3C8, SLC12A4, BICDL2, CLEC2L, RCSD1, SCN11A, NLGN4Y, PLXNA4, SCGB3A1, DRC11, NEFH, ITGA7, NKX2-5, MAGI3, KNDC1, GDF15, EMP3, UNC93B1, MAP3K14, HOXA6, CCNA1, ZNF229, LAMB3, MPRIP, KCNA1, TMEM106C, UCN, SCN4A, CCDC8, CXXC5, FCGRT, KLHL2, GCNT2, GPRASP1, SCNN1A, CHST1, TP53AIP1, PRRG3, PHLDA1, RNF150, WT1, PLPPR1, DSC3, RP1L1, CACNA1H, OTP, CXCL2, PKM, VOPP1, CTNND2, TP63, LHFPL6, USP21, ATP10B, UAP1, TLCD3B, NFIL3, ABCA12, MSI2, C2CD2, PPP2R2B, ABLIM2, HOXA2, CX3CL1, NECAB1, SLITRK1, NRXN3, KRT80, STK39, NKAP, CIMIP2B, TBC1D9, PRKCQ, SLITRK2, EBF1, SCARB2, CDCA2, FMNL3, FAS, CASS4, TSTD1, IRS1, TMCC2, WWP2, TMEM220, EPHA1, ADGRB1, NT5E, HAAO, HRH1, MYO5C, ECRG4, ANTXR2, PRR18, FLRT2, USP18, MSRB3, EMX1, RIC3, RFX4, PTPRN2, ZNF609, TMEM8B, DRAM1, CRYBG3, FAM168B, ALKBH1, MCUB, P4HTM, OR52N2, E4F1, KALRN, MMP19, ITPRID1, PLEKHA4, CISH, GFPT2, BSN, VIPR2, CTIF, ZDHHC19, IFIT3, ACOX2, CHST3, KRT18, AHCYL1, TAGLN, DAPP1, FSTL4, CYB5R3, ARAP3, SIGIRR, LRRFIP1, RPL5, SDCBP2, VGLL4, RHOV, TRAM2, SCOC, TRIM59, SH3GL3, MOCOS, PCBP3, KCTD14, ALPL, C1orf94, RBP1, LRRN4, ANKRD22, ZNF385D, SLC13A5, SCG5, KAT6B, ATP5MC2, ZNF462, SMC4, DGKG, SKAP1, IQSEC3, NECTIN1, TAPT1, PRKCZ, CRY2, HOXD9, SLC6A15, CDH8, KIAA1614, FHL3, DENND1B, DNASE1L2, NR2F6, LAMP5, KANK3, SPEF2, SLC22A11, MAMDC2, LRRC34, SNX18, OSR1, EPSTI1, FOXK2, SPRY2, ARFGEF3, KCNAB2, ANK2, TCF7L2, H6PD, CFTR, PABPC4L, KLK9, NR5A2, SYT11, MKRN3, NEFM, CXCL1, GALNT7, COMMD3, RASSF9, TARBP1, PRR15, RASSF2, UNC79, DDIT4L, OR2S2, CLSTN2, ITPKA, EZR, PHACTR1, UCHL1, ANKRD33, PLSCR4, FAM181A, PPP1R17, DDR1, NXN, ARHGAP26, SHOX2, PLAAT3, NALCN, FMO2, PLA2G4F, LRRC56, EN1, CDKN2A, SKI, RGS6, CSRNP1, DCAF4L2, ZNF532, CRIM1, TCL1A, C17orf58, TCEAL7, CSF1, NCAM2, SPMIP8, TRIM62, PLEKHM3, SCN5A, PTPRZ1, SLC7A3, COL4A6, RGS10, ME3, ZHX2, AOX1, FGF9, LDHB, CFAP90, CPVL, OTX1, RASA3, BACH2, EGFLAM, PLEKHA6, SLC16A4, CAPN14, MEAF6, GSTCD, CLDN6, TULP4, NISCH, HEPN1, ROPN1B, FOXD4L1, KCNA2, PNRC1, BAIAP2L1, INKA2, C1QTNF4, IFNGR1, SMYD4, RASSF10, RAB8B, GRK5, MBOAT2, TMEM79, PLA2G3, ST6GALNAC3, DAPK1, HOXC4, TBX6, BCL2L1, SH3BP5, RIMS2, ENPP2, GRID1, SNCAIP, ZNF239, AMT, LRFN2, ITGA9, UBE2H, SAMD4A, TUBB6, PCOLCE, SCRN2, ANK1, CCND2, PPP1R1B, ABCG1, TSHR, PCDHB5, BCAS1, PGBD5, DLX4, NALF1, CD1C, FLNC, SH3D19, SLC22A16, RHPN1, MNAT1, IRF7, NRSN1, KY, VCAM1, GNG7, CECR2, SFI1, WIF1, HSPB6, RBM47, DEMA1, RPH3A, IRF6, PTK7, ABCC11, ECI1, RIPK3, C1orf162, BTBD19, MAP1A, PDLIM1, ELMO2, DOCK3, CA3, HSPB2, ALDH1L1, LETM1, OLFML1, CLDN15, EEF1A2, ZNF608, BRI3, SARDH, NYNRIN, TGFB1I1, MARVELD2, CGN, ANKS1B, SOSTDC1, ADAM33, CPA2, CORO2A, CCDC170, LAD1, NKAPL, TRIM38, LRRC61, ZNF727, ACSL4, ITPRIPL1, C11orf87, SH2B3, EFHD2, KLF9, EVA1A, HOXB13, CCR5, RNASE4, MYOM2, RABL3, CCDC89, COL6A6, RUSC2, ITIH5, IL1A, HLA-DOA, PHYHD1, MYO3A, SBK2, ABCA13, IFT140, CREB3L1
